Paper: PMC3092144
Gene lists read by software from the paper's tables and supplementary files (Rummagene). Names were converted to human gene symbols, whatever the organism studied; row order is not kept.

Column: scrt45-S1.DOCX-0-Gene
Caption: probes and primers were designed using equine specific sequences published in Genbank (Additional File **1**)  Additional File 1rt-PCR primer and probe sequences. Sequences (5' to 3') for forward and reverse primers and probes used in quantitative PCR. Sequences were selected from equine specific sequences published in GenBank  Click here for file
Genes (11): COL1A1 COL3A1 COMP DCN MMP1 MMP13 MMP3 SCX SRY TNC TNMD
